Source: Rummagene, which extracts columns of genes from supplementary tables. Genes are given as human symbols even where the study used another organism, and not in the table's order.

Genes (1120): AARSD1, ABHD16A, ABHD17C, ABI3BP, ABRACL, ACACB, ACKR1, ACSM3, ACTA2, ACTG2, ACVRL1, ADAM33, ADAM8, ADAMTS1, ADAMTS10, ADAMTS9, ADAMTSL4, ADCY4, ADD1, ADGRA2, ADRA2A, ADRA2C, AEBP1, AGAP3, AGR2, AGRN, AIM2, AKAP12, AKR1B10, ALDH1A1, ALDH1A2, ALDH3B2, AMT, AMY2B, ANKHD1, ANKRD22, ANLN, ANTXR2, ANXA6, AOC3, AOX1, AP1M2, APBB1, APEX2, APOBEC3B, APOD, APOL1, AQP1, AQP3, AR, ARF6, ARHGAP10, ARHGAP11A, ARHGEF16, ARHGEF17, ARHGEF25, ARL6IP4, ARMCX1, ASF1B, ASPM, ATAD2, ATOH8, ATP1B1, ATP8B2, AUNIP, AURKA, AURKB, B3GNT3, BACC1, BAIAP2L1, BAK1, BBS2, BIK, BIRC5, BMAL2, BMERB1, BNC1, BOC, BOLA2B, BRI3BP, BSPRY, BST2, BUB1, BUB1B, C11orf96, C12orf57, C18orf32, C19orf33, C1QC, C1QTNF1, C1R, C1S, C1orf116, C1orf210, C4A, C7, CA2, CA9, CACNA1H, CALCOCO1, CALD1, CALHM2, CALHM6, CALML3, CALML5, CAMK1, CAPNS2, CASP14, CAV1, CAVIN2, CBLC, CBX7, CCDC159, CCDC80, CCL18, CCL20, CCL5, CCN5, CCNA2, CCNB1, CCNB2, CCNE1, CCNF, CCZ1, CCZ1B, CD24, CD248, CD302, CD34, CD3D, CD68, CD81, CDC20, CDC25A, CDC25C, CDC42BPG, CDC45, CDC50B, CDC6, CDC7, CDCA2, CDCA4, CDCA5, CDCA7, CDCA8, CDCP1, CDH1, CDH11, CDH13, CDH3, CDK1, CDK11A, CDKN2A, CDKN2B, CDKN3, CDS1, CDT1, CEACAM5, CEACAM6, CENPA, CENPF, CENPH, CENPK, CENPM, CENPN, CENPU, CENPW, CEP55, CES1, CFD, CFL2, CGNL1, CHAF1A, CHAF1B, CHKB, CHMP4A, CHMP4C, CHRD, CHRDL2, CIB1, CILP, CIP2A, CIRBP, CKAP2, CKAP2L, CKS2, CLCA2, CLDN1, CLDN4, CLDN5, CLDN7, CLEC3B, CLIP3, CLK3, CLU, CNFN, CNN1, CNRIP1, CNTFR, COL14A1, COL16A1, COL17A1, COL18A1, COL21A1, COL27A1, COL5A1, COL6A1, COL6A2, COL6A3, COLEC12, CORO2A, COX7A1, COXFA4L3, CPQ, CRABP2, CRB3, CRIP1, CRISPLD2, CRTAP, CRYAB, CRYBG1, CRYBG2, CSDC2, CSRP1, CST6, CSTA, CSTB, CSTF2, CTSK, CTSS, CTSV, CXADR, CXCL1, CXCL10, CXCL11, CXCL12, CXCL13, CXCL16, CXCL17, CXCL8, CXCL9, CYB5A, CYBRD1, CYP2S1, CYTL1, DAAM2, DACT3, DARS2, DBNDD2, DCN, DDR2, DDX39B, DDX47, DEF6, DENND2A, DENND2B, DENND3, DEPDC1, DEPDC1B, DEPP1, DES, DHCR24, DIPK2B, DIXDC1, DKK3, DLG4, DLGAP5, DOLPP1, DPT, DPYSL3, DSC2, DSC3, DSG2, DSG3, DSN1, DSP, DST, DTL, DTWD1, DTX3, DTX3L, DYRK4, E2F1, E2F2, E2F7, E2F8, EBF1, ECHDC2, ECM2, ECSCR, ECT2, EDNRA, EDNRB, EEF1A1, EEF1D, EEF1G, EFEMP2, EFHD1, EFHD2, EGFL7, EGFL8, EHF, EIF3C, EIF3F, EIF3L, EIF4A1, EIF4EBP1, ELF3, ELMO3, ELN, EMCN, EMILIN1, EMX2, ENO1, ENPP2, EPCAM, EPDR1, EPHA2, EPHX3, EPN3, EPS8, ESAM, ESR1, ESRP1, ESRP2, ETV7, EVPL, EXO1, EZH1, EZH2, EZR, F10, F11R, F2RL1, FAAP20, FABP5, FAM107A, FAM110A, FAM110C, FAM111B, FAM219B, FAM241B, FANCI, FAT2, FAXDC2, FBLN1, FBLN5, FBN1, FBP1, FBXL7, FCGR3A, FEN1, FERMT1, FERMT2, FEZ1, FGF7, FGFBP1, FGFR1, FGFR3, FHL1, FIBIN, FLCN, FLNA, FMOD, FNDC10, FOSL1, FOXA1, FOXE1, FOXM1, FOXQ1, FRAT2, FRY, FTH1, FUNDC2, FXYD3, FXYD6, FYN, FZD6, G0S2, GABARAP, GABBR1, GABRP, GADD45G, GALNT3, GARNL3, GAS6, GAS7, GATA2, GBP6, GEM, GET4, GGH, GGT5, GGT6, GINS1, GINS2, GJB2, GJB3, GJB5, GJB6, GLT8D2, GM2A, GNA15, GOLGA8B, GPR15LG, GPR87, GPRASP1, GPRIN1, GPS2, GPX2, GPX3, GRB7, GREB1, GREM1, GRHL2, GRHL3, GSDMC, GSN, GSS, GSTM2, GSTM3, GTF2I, GTF2IRD2B, GTSE1, GULP1, GYPC, GZMA, GZMB, H1-2, H2AX, H2BC9, H3-3A, H3C10, H4C9, HAND2, HAS3, HBA2, HBB, HCAR2, HENMT1, HES2, HFE, HJURP, HK2, HLA-DQA2, HLA-DQB2, HLA-DRA, HLA-DRB1, HLA-DRB5, HMGA1, HMGB3, HMMR, HNMT, HOXA10, HOXA11, HOXB7, HPRT1, HROB, HSF4, HSPA12B, HSPB6, HSPB7, HSPG2, ICAM2, IDH2, IDO1, IER5, IFFO1, IFI6, IFITM2, IGFBP5, IGFBP6, IGFL1, IGSF3, IGSF9, IL11RA, IL1RN, IL20RB, IL2RG, IL32, ILK, INAVA, IQANK1, IQGAP3, IRAG1, IRF6, ISG15, ISLR, ITGA11, ITGA2, ITGA7, ITGB6, ITIH5, ITM2A, ITPR1, IVL, JAM2, JAM3, JAZF1, JPH2, JPT1, JPT2, JUP, KALRN, KANK2, KCNJ8, KCNMA1, KCNMB1, KCNS1, KDF1, KIF11, KIF15, KIF18B, KIF20A, KIF23, KIF2C, KIF4A, KIFC1, KLC1, KLF15, KLF2, KLF5, KLHDC2, KLHDC7B, KPNA2, KRT14, KRT15, KRT16, KRT17, KRT18, KRT19, KRT5, KRT6A, KRT6B, KRT6C, KRT7, KRT8, KRT80, KRTCAP2, KRTCAP3, KSR1, LAD1, LAMA2, LAMA4, LAMB2, LAMB3, LAMC2, LAMC3, LAMP3, LCN2, LDB2, LDOC1, LGALS7B, LGI4, LIFR, LIMS2, LMBR1L, LMCD1, LMNB1, LMNB2, LMOD1, LOC102724023, LRCH4, LRP1, LRRC32, LRRC4B, LRRN4CL, LSR, LTB, LTBP3, LTBP4, LY6D, LY6K, LYPD3, LYZ, MACF1, MAD2L1, MAL2, MAMDC2, MAN1C1, MAN2C1, MAOB, MAP3K12, MAP7, MAPK10, MAPK13, MARVELD2, MASP1, MATN2, MCF2L, MCM10, MCM2, MCM3, MCM4, MCM5, MCM6, MEIS1, MEIS2, MEIS3, MELK, MEST, MET, MFAP4, MFAP5, MFGE8, MGME1, MGP, MICOS10, MIS18A, MISP, MITF, MKI67, MLPH, MMP1, MMP10, MMP12, MMP2, MMP3, MMP9, MMRN1, MND1, MOCOS, MPDZ, MPRIP, MREG, MRGPRF, MRNIP, MRPL14, MRPL38, MRPL47, MRPS24, MSLN, MSRB3, MSX1, MT1A, MTMR3, MXRA7, MXRA8, MYBL2, MYH11, MYH14, MYL9, MYLK, MYO15B, MZT1, N4BP2L2, NAALADL1, NACA, NACC1, NAP1L1, NBL1, NCAPD2, NCAPG, NCAPG2, NCAPH, NCCRP1, NCEH1, NDC1, NDC80, NDN, NDRG2, NDST2, NDUFA11, NECTIN1, NECTIN4, NEIL1, NEK2, NETO2, NEXN, NFATC4, NHERF1, NHSL3, NISCH, NKG7, NKTR, NLRP1, NMU, NOMO2, NOSTRIN, NPDC1, NPHP3, NPIPA1, NPR2, NR2F1, NR2F2, NR4A1, NRARP, NRAS, NUF2, NUMA1, NUP210, NUSAP1, NXPH3, NXPH4, OAS1, OAS2, OAS3, OASL, OBSL1, OCIAD2, OGN, OIP5, OLFML1, OLFML3, ORC1, ORC6, OSBPL5, OSR2, OSTF1, OVOL1, P3H3, PAFAH1B3, PALLD, PALM, PAM, PAMR1, PAQR4, PBK, PBX1, PCDHGC3, PCLAF, PCNA, PCOLCE, PCOLCE2, PCP4, PCSK7, PCSK9, PDE2A, PDGFRA, PDGFRB, PDK4, PDLIM2, PDLIM3, PDLIM7, PDZK1IP1, PDZRN3, PEAR1, PERP, PGD, PGM5, PGR, PHC1, PHLDA2, PHLDB1, PHYKPL, PI16, PI3, PID1, PIK3R2, PILRB, PIMREG, PITX1, PKD1, PKDCC, PKIG, PKMYT1, PKP1, PKP3, PLA2G6, PLAC9, PLAGL1, PLAU, PLEK2, PLEKHH2, PLIN2, PLK1, PLK4, PLN, PLPP3, PLSCR3, PLXND1, PMAIP1, PMP22, PNISR, POC1A, PODN, PODXL2, POLR2J3, PPP1R12B, PPP1R12C, PPP1R14A, PPP1R14C, PRC1, PRELP, PROM2, PRPF40B, PRR11, PRR15L, PRRG2, PRRG4, PRRT2, PRRX1, PRSS22, PRSS8, PSAT1, PSD, PSMC1, PTAFR, PTGDS, PTGIS, PTK6, PTN, PTPRM, PTTG1, PXK, PYURF, RAB25, RAB27B, RAB38, RAB3IL1, RABIF, RAC2, RACGAP1, RAD51, RAD51AP1, RAD54L, RAI2, RAMP1, RAP1B, RAP2B, RAPGEF3, RARRES2, RASGRP2, RASL12, RASSF10, RBM34, RBM4, RBM5, RBPMS, RBPMS2, RCAN2, RCC1, RCC2, RECQL4, REEP4, REM1, RERG, REV3L, RFC2, RFC4, RGMA, RGS5, RHBDL2, RHCG, RHOQ, RHOV, RIBC2, RIPK4, RIPOR3, RMI1, RMI2, RNASE4, RNASEH2A, RNASEK, RPL10, RPL13, RPL14, RPL17, RPL26, RPL27A, RPL31, RPL34, RPL36A, RPL37A, RPL39, RPL39L, RPL41, RPP25, RPRM, RPS15A, RPS23, RPS24, RPS27L, RPS29, RPS3A, RPS6KA1, RRM1, RRM2, RSPO3, RTP4, RUFY3, RUNX3, S100A11, S100A14, S100A16, S100A2, S100A7, S100A8, S100A9, S100P, S1PR3, S1PR5, SACK1A, SACK1D, SACK1H, SALL1, SAMD9, SAPCD2, SARNP, SCD, SCN1B, SCUBE2, SDC1, SDC2, SDC4, SDR16C5, SDR39U1, SELENOM, SELENOP, SEMA3B, SEPTIN5, SERINC2, SERPINB13, SERPINB3, SERPINB4, SERPINB5, SERPINF1, SERPING1, SFN, SFRP1, SFRP4, SGCE, SGPP2, SH3BP5, SHC2, SHCBP1, SHISAL1, SKA1, SKA3, SKP1, SKP2, SLC1A5, SLC22A17, SLC25A27, SLC25A5, SLC47A1, SLC7A5, SLIT3, SLPI, SMARCD3, SMC1B, SMC2, SMC4, SMIM22, SMOC2, SMPDL3B, SMTN, SNCA, SNED1, SNRPB, SNRPN, SNX21, SOCS2, SOD3, SORBS1, SORBS2, SORBS3, SOX2, SOX9, SPACA6, SPAG5, SPARCL1, SPART, SPC24, SPC25, SPEG, SPINT1, SPINT2, SPNS1, SPON2, SPP1, SPRR1A, SPRR1B, SPRR2A, SPRR2D, SPRY1, SPSB3, SRPX, SSBP2, SSC5D, ST14, STAB1, STAT1, STEAP3, STIL, STRADA, SUSD4, SYCP2, SYK, SYNE1, SYNPO2, SYTL4, TACC1, TACC3, TACSTD2, TAGLN, TAMALIN, TAP1, TBC1D2, TBX2, TBX3, TCEAL1, TCEAL2, TCEAL3, TCEAL4, TCEAL7, TCF19, TEDC2, TFAP2A, TFPI, TFRC, TGFA, TGFB1I1, TGFBR3, TGM2, THEM5, THRA, TIE1, TIMELESS, TIMP2, TIMP3, TK1, TLCD1, TMC4, TMEM119, TMEM171, TMEM200B, TMEM238, TMEM255B, TMEM47, TMEM54, TMEM98, TMOD1, TMPRSS4, TMSB10, TNFRSF12A, TNFRSF14, TNFRSF21, TNFSF10, TNNT1, TNS1, TNS2, TNS4, TNXB, TONSL, TOP2A, TP63, TPM1, TPM2, TPSAB1, TPT1, TPX2, TREM2, TRIB1, TRIM29, TRIOBP, TRIP13, TRO, TROAP, TRPV4, TSC22D3, TSPAN1, TSPAN13, TSPAN4, TSPAN7, TSPOAP1, TSPYL2, TSTD1, TTC7B, TTC9, TTK, TTLL3, TUB, TUBB4B, TUT4, TWIST2, TXN, TXNDC5, TYMP, TYMS, UBALD2, UBD, UBE2C, UBE2T, UBE2V1, UBR4, UCP2, UHRF1, ULBP2, UNG, UPK3BL1, UQCRB, VAMP8, VDR, VIM, VWF, WDHD1, WDR19, WDR27, WDR76, WDR86, WNT7B, WSB1, ZC3H12A, ZCCHC24, ZDHHC12, ZEB1, ZEB2, ZFYVE21, ZIC2, ZNF280D, ZNF367, ZNF385A, ZNF410, ZNF750, ZNF83, ZNG1E, ZSCAN18, ZSWIM8, ZWINT
Column: DataSheet1.CSV--ID
Caption: Click here for additional data file

Paper: PMC9394184
